Paper: PMC7884756
Gene lists read by software from the paper's tables and supplementary files (Rummagene). Names were converted to human gene symbols, whatever the organism studied; row order is not kept.

Column: Table_1.XLSX-Table_S1-ID
Caption: reactions were synthesized by Generay (Shanghai, China). All RT-qPCR primer sequences are shown in **Supplementary Table S4**  Click here for additional data file
Genes (773): ARHGAP25, GPX1, SCD, MUL1, ZFP30, PNPLA7, LEFTY2, ATP6V0A1, C12orf43, DUSP19, MRPL9, TAB1, STX2, CDH26, YWHAH, TRIM4, PPIL1, RNF8, ARVCF, ZNF709, ZNF417, ESRP1, SETDB2, TAF9, FLOT1, SPARC, MT1M, PDS5A, MST1R, PROX2, GCC1, DDX56, CCDC184, SNRPC, PSMA6, PLA2R1, AAK1, EIF6, ATP5MF, MAGI3, RGS19, CHTOP, NLRX1, SLC1A5, LRRC37A2, MGAT3, ATP5MG, MTF1, COMMD2, ANO1, PLEKHJ1, TMEM97, HSPB9, FARP2, BDNF, ZMIZ2, ACAP1, PGM2L1, MORN2, NETO2, VARS2, MED22, RNF170, PHOSPHO2, SPP1, NCKAP5, MAFF, TMEM106A, CPLANE2, CHN1, EXOSC5, LYRM4, ADK, ZFP14, GNB2, FIS1, ZNF236, SEC61A1, SNF8, SLC35B2, ALDH2, CTTN, PLIN2, RND2, SCYL1, RGS12, CYP3A5, NAA60, RAB29, ST6GAL1, GTF3C1, CCDC157, IRF2BP1, BRINP2, CAMP, PTGR3, TOM1L2, ABHD6, STARD10, GPR20, TPX2, POLR2J, CDC25A, PTPN11, SBF1, EIF4B, SUPT3H, ZNRD2, CCDC77, PTGIR, RPL27, LPIN1, MAP3K4, SUSD2, NECAP2, DCST2, ZNF688, SAPCD2, FGFR3, UQCRH, LILRB1, F2R, SMIM5, DUSP6, PEPD, ZBTB12, STAT3, INTS3, ANKRD35, GIMAP5, SH3YL1, PKDREJ, RIMKLA, SF3A1, CIAO3, DFFB, CDIP1, TPP2, ZNF100, ZNF728, TUBA3E, SMAD9, NDUFB2, ARNT, GBA2, LRMDA, PLAU, ARIH2, RGP1, PCDHGC5, NARS2, SURF2, PFKM, SHE, HP, PPP1R9B, UNC119B, ALPK2, RPS28, COASY, ZNF687, GLCCI1, PKP4, POLR1D, EPHA2, TSC22D1, RNF215, FADS3, ATP6V0D1, VPS29, TMEM116, SEC31B, ETV4, TMEM101, CSK, DCAF16, CALR, NBR1, TCTA, SLC16A12, AK8, DUSP5, ZSCAN31, SNX1, FER, KREMEN1, RIPK4, RPS6KL1, UBALD1, PRPSAP2, TTC21A, EPHA1, DDRGK1, WAPL, PRKCA, NDUFA6, ITCH, RBM6, KHK, NMRAL1, CCDC97, LDB1, ITGB6, SPATA7, NINL, TAF5, ATXN2, SLC22A3, APCDD1L, MICU1, TBK1, CELSR2, FAAH, TOR1B, ZNF676, SIGLEC11, INF2, CCDC181, ZSCAN30, NSUN4, PAQR4, POU2AF3, IL16, SLC1A4, STAG3, FGFR2, SREBF1, ADARB1, MAG, CCNH, OGDH, TMEM138, C18orf21, RBL2, TMEM266, ACAD10, LUZP1, MEPCE, PTS, SEMA6C, ITGB1BP1, TAF1A, GPX7, HERPUD2, PELI1, EFHC1, ARHGEF26, SMKR1, RASA4, FAM171A1, OIP5, EPHB4, DDX59, LIPA, APOL3, STRN, DNM3, ABCA2, KL, AMMECR1L, KBTBD2, COX11, DNAAF10, ZBTB7B, CARM1, CNST, ATM, FAM78A, MRNIP, EFNA3, CLASRP, PDE4C, DLGAP3, APTX, FAM117B, VCAM1, BEAN1, THBS3, FHL5, PIP5K1C, ANKZF1, PROCA1, MRAS, GSTM4, TMEM119, L3MBTL3, PSMB1, PNPLA6, NDUFAF6, FBXO41, HOXB3, CHCHD10, PANK2, GIMAP8, XPC, ZNF205, BCAP29, MAT2A, CREB3, SPDEF, IL6R, PFN2, PKD1L1, ASPRV1, WIPI2, ABHD2, GINS2, DRAP1, TMED4, TPM3, CENPH, PTCD3, BLTP3A, LATS1, HIF1AN, CORO7, MYL3, KDM3A, C17orf58, ZNF98, MMP24OS, RCOR1, ZNF793, SPINT1, EXOC7, ABO, ASB16, FLNB, POPDC2, ARMH3, STEAP3, CCDC51, NDE1, SNRNP27, GATAD1, TRIM66, ARL5A, HERC1, RAD54L2, DCBLD2, PRICKLE1, MMP15, OTUD3, ULK3, PIK3CA, QDPR, UQCC5, MAPK13, C9orf72, PLEKHM1, PPP1CC, CNTD1, RBMS2, RAB22A, ERAL1, GGCX, SPPL2A, PEAK1, MKRN2, AIF1, MIA3, KATNAL1, PCED1B, CDRT4, PCNP, CCDC92, ALKBH5, ROM1, NRBP1, MAPK14, CREB3L4, USP39, DOCK1, HSPA1L, CNTNAP1, MTAP, CXCL6, TRIP4, WIPF1, SH3BGRL2, FAM222B, FOXRED2, KPNA2, ICA1L, CTTNBP2, FAM13B, ACVR2A, NEK9, RAD54B, SNX16, APOL6, SMYD5, SFTPC, TBC1D9, ERGIC2, ZNF592, HLA-C, C6orf89, LPL, DRC3, NUP205, HAX1, ZNF830, RPL8, P3H1, OLFM1, USP20, POLR1A, DBI, KCTD15, FBXO10, BPTF, HOMEZ, ZNF24, FADS1, CHAD, GGT5, KDM2B, COX20, CCDC90B, SNAPIN, TPRKB, SURF1, SMARCA5, ERCC1, ABHD14A, MTFP1, VASN, MCOLN2, AP1B1, SCAPER, CBL, TUT1, FNDC3A, EIF2B2, HTRA1, FLII, CXCR6, ATPAF2, FDXACB1, CHDH, OPRL1, DPH1, NAT2, AKR1C1, SF3A3, TIMP3, DAG1, CDK2AP1, CATSPERG, POMC, CENPW, LRRN4, BMP2, CGREF1, TCEA2, ANKRD13B, KDM1A, SIAH2, SEMA4D, GIMAP7, TTC19, RAB34, SLK, SYVN1, TBC1D20, KLHL18, CYP21A2, GNG10, NOC3L, EPHX3, ADAD2, SLC27A3, IRAK1BP1, INTS10, JPH4, ILRUN, MSI1, FAM89B, ARL3, GLO1, ATP5MC1, APOL5, JCAD, TACC3, PHACTR1, ELMOD3, MDH2, DYRK3, CRTC2, TYMP, ARLN, LCA5L, MTTP, SETD2, GFRA2, FAR1, TTLL6, PRPF6, CCN2, CCDC14, QPCTL, DOT1L, SNAPC4, EMC8, COL7A1, WNK2, TMEM91, ZNF571, IAH1, TRIM54, STAT6, GMPPB, HAUS6, KIF16B, ARTN, EPS8L3, NMI, OPN5, TLR5, HAUS4, YAF2, ETFRF1, CATSPERB, DHX8, BCAR1, DHODH, FUT7, METRN, HSD17B12, CD320, MLH3, NAGLU, HHEX, KCNQ2, NME6, EXOC6B, HLX, ADAT3, SFXN2, USP53, GPIHBP1, MFAP2, DPY19L4, VIM, GFPT2, ITGA4, LPCAT2, AMH, MGARP, ZNF852, EHBP1L1, SERPINE3, LRIG3, ZYX, MAP3K11, CAND2, TSEN2, LMOD1, SLC35F6, HNRNPF, C1orf159, ADAMTS7, LRRC69, MT1A, UBOX5, MAPKAPK2, THOC5, LMF1, ISOC1, ZNF521, PHETA1, SCAP, PAN3, CHMP3, HES6, ZNF761, HTR7, HFE, RHCE, GNGT2, TIMM23B, FIRRM, LRCH1, MYO1F, PMM2, MSS51, MLX, TMEM59L, ANTXR1, DAAM2, FDPS, NCAPD3, KCNH4, IFIT1, ZFYVE21, ADCK2, PDE12, EVI5, DOK2, CRYBB2, MTHFD1L, CXCR4, ARHGAP42, MICAL1, LRRC37A, ARFGEF2, NAGPA, RNF157, GGA3, BACH2, CPD, CDC37, RRP1B, DNAI3, IPO7, FBXO31, RPAP2, CHCHD1, ADGRF4, NUP210, GFM2, ACADL, ABHD17A, FAM219B, TBC1D4, CEP55, IBA57, SLC39A13, SHBG, ZNF699, PYGL, JTB, CDKN2D, IFIT5, TPSAB1, FBXL5, ZNF664, SDCBP2, CARF, KANSL2, PINLYP, DSC1, PCDHGA10, CCDC63, ANAPC2, ISCU, ADRB2, TLCD1, RAD52, RMND1, ERAP2, TUBG2, SEMA3C, VTN, NFU1, EPN2, ZC2HC1C, SMPD4, SRSF8, SPEG, PRKAR1B, CREG1, PRKD2, TBC1D13, NPIPB6, GALK1, CLHC1, WIZ, RBM15B, SERGEF, HDGFL3, SORT1, CDK7, WWTR1, FMO2, PRKCSH, PDXK, DBNL, HLA-B, CATSPER1, MYLK2, DAGLB, MED24, RNF38, MIDEAS, FOXO1, TBX20, CELSR1, AMN1, SLC36A4, PHKB, PTPRK, EXTL3, NEO1, CCDC74B, RSPH9, CHRNB1, TAF5L, PLCG2, SULT1A1, TBC1D22B, TMEM186, PRSS53, PSRC1, TMEM165, PLPP3, MYH7B, WASF2, PTPRF, CFAP161, DNAJC21, MAST2, SUSD1, LTBP3, SMCR8, S100A1, ETHE1, TMEM121B, BCO2, RIT1, WASF1, REST, CD2AP, TNNI3K, WDR37, FHL3, FGD5, UBE2W, AKAP13, FZD3, ABHD12, DENND5A, S100A14, GTPBP1, MAN1B1, PTBP3, ZBTB49, RPL13, LMAN2L, MLEC, CD36, IHO1, PPIA, QPCT, CCNE2, NCR3, NOMO3, ERAP1, MXRA7, BRCA1, DLGAP4, NCK1, GINM1, DHX58, LRRC1, TMEM150A, ENTPD7, CTR9, RAB6C, MARK1, CHMP2B, SIPA1, DOK7, CCDC82, GPR180, RNF123, GOLPH3L, TMEM184A, FCHO1, API5, LAMC2, CACFD1

Column: Table_1.XLSX-Table_S2-ID
Caption: reactions were synthesized by Generay (Shanghai, China). All RT-qPCR primer sequences are shown in **Supplementary Table S4**  Click here for additional data file
Genes (813): RNF103, MEX3C, NACC2, STARD10, DYNLRB1, MAPT, DEGS1, MLNR, RAB29, GIGYF1, LMF1, SAYSD1, ATP6V1C1, VAT1, BRI3BP, ADK, APOBR, SARM1, GAL3ST4, RNF212, PCSK9, DPF2, SCAMP2, INPP5B, ARMC8, GET3, SFXN2, HIC1, MAP1LC3B, MCCC1, C1orf122, GTPBP4, TRIM35, NR1H2, S100A1, ZNF589, ZYX, UMPS, CYP26B1, HMG20A, ZNF571, NARS2, SYCE2, KIF18B, SSH1, STX2, GPN3, DCLK2, PCCA, SLC22A1, CCDC24, ABHD6, UBE2Q1, PHF11, TRPC4AP, KBTBD7, IFIT2, SMAD3, ORMDL1, RGP1, FERRY3, POLR2J, PLK1, NEB, RRAS2, SPEF2, B4GALT5, TCTA, TNFAIP6, PTER, ABI2, NDRG1, PSMD14, CHP1, SPATA33, CELSR3, CEP76, GPATCH2L, CD177, HAX1, MAVS, TEX2, TOX, GIT1, TRIM54, PTCH2, TCF7L1, COL7A1, ST3GAL5, PLK3, NCOA1, SLC25A4, RAB5IF, FES, PHKB, UBE2O, HTRA2, PEMT, SERPINI1, NUP43, SYT11, MAPKBP1, POLR1G, ADARB1, EHMT2, TOP1MT, L3MBTL3, NAGPA, RHOA, CCDC157, SPACDR, DNAH1, THG1L, ADTRP, COX6B2, ALKBH5, PANK4, AMH, BMAL1, MAFK, S100A13, ITPKA, EPHA1, FAM177B, HMGXB3, MCM4, KLF4, ARG1, CSNK2B, CHST13, USE1, CARF, STAT5B, RPL13, FYCO1, SLC12A2, POLR2D, NMI, UFL1, HDAC11, MSH5, SCARB1, ALDH2, LRRK2, SURF1, REEP1, BIRC7, EXOSC8, CTSS, SMIM5, TSEN15, ILRUN, CLK2, RBPMS, IKZF1, TAB2, GPR35, GOLM1, RNF217, COMMD2, ANKS3, RRP1B, KAT5, NSUN4, CISD1, LYZ, HNRNPA3, DSC1, SQSTM1, RNF181, HP, BCL2L13, AS3MT, TPM3, CFAP161, RBMS2, FAM177A1, IL12RB1, SNRNP27, RAC1, RNF123, PAK1, NAXD, HTT, SUPT3H, KHK, AASDH, CNP, SIK2, IER5L, CARMIL1, SERGEF, PLXNB1, MUC1, FDX1, CCDC92, RBL2, LRRC37A2, GCN1, SAXO4, ZSWIM8, ARHGEF3, LCN12, ATP13A3, SLC6A9, NUP160, BIN2, TSEN2, CLCN1, HPS3, ANXA4, MED23, CDRT4, SLC12A9, GREP1, SEC11A, GLO1, METTL8, MED27, TMEM222, PTGIR, DDX59, VMA12, TMC5, ZNF713, TOM1L2, CDKN2A, RAD51D, BCAP29, MBNL1, HSPA1B, HERC3, PTGES, KHDC1, TMEM119, ATP5MG, SEC61A1, TRIM47, CYBC1, ATP8B2, BCKDHA, KLHL9, ATXN7L2, PPBP, NEU1, BTBD19, AUTS2, EMC8, CPLX3, PWP1, NCK1, LKAAEAR1, EDC3, BCAR1, MIF4GD, DAP3, B3GNT5, OSTF1, SH2B3, LST1, FICD, OVOL1, RMC1, FAAH, ULK3, DBNDD1, HDIP1, POC1B, ODC1, DCTN6, HPCAL4, FGFR2, LRRC8D, SPC24, RTKN2, LAMC3, WDCP, ISCU, NDUFB8, RPRD1B, ADSL, CRISPLD2, MSL2, GOLGA5, CAV2, ACOX1, GGT7, PPP1R3G, TMEM125, RNF215, GPATCH11, APOBEC2, ZNF592, MARK4, CHMP3, KDM1A, FRY, PABPC4, ZNF503, KAT2A, CAVIN1, GAB2, CREB3L2, SEC31B, BSND, LOX, SUCO, KMT2E, AP3M1, SRXN1, FOXO3B, POLR1A, MBD5, UBXN2A, BRAF, ATP5MF, LBR, CELSR2, RHPN1, ZNF239, CCDC51, HAGHL, NFE2, ITGB5, ENDOG, CENPW, NRN1, ODAD4, SLC39A11, SOX9, PPT1, UBA7, GPR3, SNRPC, MAP1S, SEC16A, ATP5MC1, MIEN1, PIK3R3, UPK3A, AMHR2, CCDC30, FAM219B, PDE8A, TOR1A, TAF1A, PSRC1, CBL, NCOA4, GUCY2C, NDUFA3, RALGDS, COG2, RUMY2, PACS1, NME7, FARSA, SMC5, ALDH4A1, OR2W3, ABO, MXRA7, NXNL2, SYMPK, NAGLU, CLPB, TRMT10A, GBA2, BAZ2B, F5, CHMP2B, ZNF236, CLDN15, TMED4, CACNA2D3, IP6K2, DCAF16, TAGLN2, RPRD1A, ARNT, MTHFD1L, KAT6B, SCAMP5, ARL8A, SF3A3, H2AC8, GET1, FLII, UTP11, ADPGK, SPECC1L, GGCX, MYBBP1A, ZNF814, EHBP1L1, SFXN5, CDC26, BSN, CCT6A, LCN8, OSER1, AKR1E2, CCDC77, NOPCHAP1, TPSAB1, AP1S1, SNX18, NUDT22, ZNF709, PGBD3, HELLS, ZNF664, C9orf78, SEC14L2, TNKS2, FOXRED2, TPCN2, METRN, NOTCH4, TMEM184B, RGS12, CABIN1, SLC18A2, FCHSD2, PLAUR, MGLL, UBQLN4, GGT5, TIMD4, HOOK2, USP20, COG5, TMTC1, BCO2, C1orf21, SLC25A28, DEF8, CYP4V2, PAM16, GIMAP6, CIB2, NUFIP2, NDE1, LRRC3, C9orf72, RASGRF2, CNTNAP1, GCDH, PCP4, IL18, NMRAL1, SPRYD7, GNGT2, TOP3A, IP6K1, HSF4, TMEM50A, SCO2, CDPF1, HERPUD2, ZFP36, DAGLB, TRIM58, DCBLD1, POLDIP2, MNDA, NME6, SPATA7, RPH3A, PSMG1, PLAA, DHCR24, TCF20, ZFP36L2, RIN1, TNS1, SPSB1, TMEM165, ADCY3, SLC44A4, YARS1, TOR1B, SNX19, MIEF2, OTOF, ARFRP1, CDIP1, BECN1, EMILIN1, TMEM170A, UBL7, SLC2A6, EGLN2, NOL4L, TUBA3D, RBM6, POLL, BTD, TSEN54, SLC1A5, ALG11, ECHDC1, PRORP, MST1R, GIMAP1, CNN3, URM1, CRTAC1, CYP2S1, ZDHHC8, SLC16A8, SUSD1, PTBP3, UVRAG, ZNF257, CILP2, FRAT1, RNF13, SLFN12L, NLE1, SMKR1, MPI, THOC5, C17orf58, MT1A, GALNS, TRIM8, TMEM38B, CPLANE2, PPT2, SLC71A2, EIF6, STAU1, MGST3, FAM114A1, CSNK1G1, HES4, DRC4, UBOX5, PTPRF, PARG, CNPY4, TM9SF4, NEURL4, SAP30BP, VIPR2, ZMYM1, CLUH, ACVR2A, PRPF6, TMEM158, ARL4D, CCNL1, DCBLD2, SENP6, RAD54B, ZNF607, RBBP5, SLC37A1, DPH1, PRXL2A, CTSK, ALDH6A1, PROCA1, ZNF699, TBC1D12, DHX36, C18orf54, MAP3K11, SH3TC2, SLC26A8, ZNF587B, SMPD4, FARP2, ZNF527, LASP1NB, CCDC97, IFT54, VARS2, KAT6A, ACTG2, COG6, RBM18, PALB2, FCHO1, ZNF652, CARM1, TNK1, TENT5A, SPINK8, SIRPA, INIP, LCA5L, UNC45B, SH3YL1, CYP4F12, PLAC9, BLOC1S3, GALNT6, CIAO3, TMEM205, SLC35F6, TPP2, CEP15, GOLGA3, MIA3, RDX, IFIT5, DHX58, POLR2B, TRIM56, MAP1LC3A, HROB, PSMB1, CDK7, BLMH, ADAM12, WNK2, DOCK6, ORC4, NOMO3, PHETA1, MAP3K7, TK2, UBE2Q2, GINM1, HEY1, TMEM116, RNF112, ERAP2, CASQ1, TRAF4, CD274, CANX, GTPBP8, SNRPB2, TNFSF12, AKT3, PEPD, KIR3DL2, CLHC1, PRKAR1B, IL23A, ATP1A4, RIT1, GALNT4, CAMK2G, ACOT2, CENPM, CXCL3, BLVRA, TCF19, UFSP1, KBTBD11, NT5C2, DNAJB12, ALPL, UNC119B, CASTOR1, STN1, RPL8, TPD52L2, KDM4B, HS3ST3B1, TXK, H3C4, BRD7, SREBF1, MAP2, TRIM4, CD209, HEXA, UBE2Z, BTBD2, GPR4, IL6R, SOD1, MLH3, ZNF100, TBXAS1, PRRC2A, WIZ, ZBTB49, FADS1, S1PR5, SGF29, ZNF595, TBC1D10A, SLC22A3, ZBTB17, TMEM53, CORO6, HIF1AN, RERE, SNAPIN, HSD17B12, RAB5C, ING1, CCDC167, ASPRV1, LAMTOR4, LRRC37A, FHL3, USP38, ATP6V0A1, PRKD2, NEK9, ZCCHC14, DYNLT4, JOSD2, ZCRB1, KCNK7, EIF2B2, GPX7, PPP1R7, ITGB1BP1, CALCRL, RPL23A, AFF3, ICA1L, VAMP5, ZHX3, MAT2A, MLX, TMEM97, PDE12, RBPMS2, ZNF133, CD38, ADCY7, SNX1, CMTR2, SHLD1, TMEM60, ZNF32, DMAC2, KLC2, PFN2, TUBG1, ZNF831, GMCL1, CREB3L4, KPNA1, STK11, MSANTD1, ASCC1, TSPAN3, ARLN, UBE2E3, LPL, LRRC75B, CC2D2A, KL, MTAP, DENND2B, OPRL1, SCAND1, STXBP4, HVCN1, SHC2, BET1L, ZWILCH, E2F6, ERAP1, FIS1, SNX16, MRAS, RAB11FIP5, ATPAF2, CENPN, TRAF3IP3, VCL, CORO1C, CD1C, EVI5, N4BP2L2, PLPP3, AIDA, MMP24, ADAR, SEMA7A, UGGT1, CD200R1, BLTP3A, DPH2, RPS28, DAG1, HSD17B1, CACNA1E, DCPH1, WRAP73, PPM1D, VAV3, PLEKHM2, HMGB1, RUMY1, ENPP3, USP35, PAQR4, PER3, SLC13A4, KDM5A, SMU1, TANK, GH1, PPP2CB, CCDC82, ZNF600, CPNE3, CTDP1, PSMC3IP, TFR2, TMED1

Column: Table_1.XLSX-Table_S4-Gene_symbol
Caption: reactions were synthesized by Generay (Shanghai, China). All RT-qPCR primer sequences are shown in **Supplementary Table S4**  Click here for additional data file
Genes (5): GAPDH, CAMP, HP, ARG1, TNFAIP6

Column: fgene-12-616492.nxml--Gene
Caption: whole blood. The top 20 AMI associated genes identified by TWAS are shown in **Table 1**  List of top 20 candidate genes identified by TWAS for AMISURF2RP11-378J18.8PSRC1CARFGGCXPOC1BIL6RSH2B3FAM177BTAF1AABOICA1LMIA3BSNDKIAA1462UBE2Q1RP11-422P24.10CDKN2ASRD5A3-AS1
Genes (16): UBE2Q1, IL6R, CDKN2A, SH2B3, SURF2, POC1B, TAF1A, GGCX, PSRC1, ABO, MIA3, FAM177B, ICA1L, CARF, JCAD, BSND
